Paper: PMC5958620
Source: Rummagene, which extracts columns of genes from supplementary tables. Genes are given as human symbols even where the study used another organism, and not in the table's order.

Column: v1.xml-Table_1-Cognate_receptor
Genes (5): LILRB1, KLRC1, KIR3DL2, KIR3DS1, KIR3DL1
